Paper: PMC11063162
Source: Rummagene, which extracts columns of genes from supplementary tables. Genes are given as human symbols even where the study used another organism, and not in the table's order.

Column: 41598_2024_59155_MOESM6_ESM.xlsx-Sheet1-Unnamed_4
Genes (77): RFC4 PDSS1 SRC DTYMK LAMC2 APEX1 PSMC6 PLK4 CLCF1 GSTO1 SDC4 PRDX5 XRCC5 CADM3 RCL1 IFT56 RPA3 IL6 ITGB3 EIF2B3 DCTD DPH2 TXNRD1 COL3A1 ANGPT2 FKBP14 NDC1 SNRPD1 RDH10 MRPL52 PRIM2 TPI1 ADAMTS4 METTL1 LOXL3 APBB1IP PYCR3 VCAM1 HIF1A NQO1 MMP3 ANXA2 RIPK3 MAPK11 POLR3D COPS4 CXCL10 CASP3 FEN1 DHFR SLC7A5 GALE LTV1 CENPT FBLIM1 CD14 NGF NUP205 BMP4 PSMD14 DBP RBP1 CD63 GINS2 HSPA5 AIMP2 MMACHC DUSP5 POLR2H INHBB CDC45 PTGIS TUBA1C POLA1 PI4K2B CDA ITGA3

Column: 41598_2024_59155_MOESM6_ESM.xlsx-Sheet1-Unnamed_5
Genes (94): PLEC IL33 ITGB3 RANBP1 HMGA1 CYCS PPA1 SEC61G CADM3 CD14 PRIM1 COQ7 RPA3 ITGA2B LIF CCNE2 INHBA POLR2H EIF2S1 HSPA5 TYMS ARF4 TLR4 SRC MRPL50 SERPINE1 CCL7 RBP1 ITGA2 NNMT CDKN2B XRCC5 COL27A1 POLA1 TUBB6 CLCF1 LMNA RTN4 SLC38A1 PKM KNTC1 NAPRT COPS6 PLAU DOCK5 SHMT2 IFT74 CCL2 SDC4 VIM RFC4 PSMD14 IFT56 NGF FKBP14 MAPKAPK3 CENPT BRCA2 GOT1 ACTN1 GTF2F1 EFEMP2 MTHFD1L TUBB2B CLDN15 CDA NOP58 PVR MMP14 ITGA3 GALK1 TXNRD1 POLR3G CDC45 MLKL APEX1 SLC2A1 FBL NAPEPLD HSPA9 PRIM2 CD320 GINS2 DPH5 TLL1 LOXL4 UNG PSMC6 UPP1 POLD2 NUP205 RARS1 PUS7 HBEGF

Column: 41598_2024_59155_MOESM6_ESM.xlsx-Sheet1-Unnamed_6
Genes (86): NUP205 FEN1 XRCC5 NAPEPLD CSTF3 PLEC DTYMK TLR4 RARS1 HMGA1 RFC4 SNRNP35 MNAT1 SLC20A1 LIF CLDN15 NOP58 TRMT61A SRC PNO1 UPP1 AK4 CCL2 POLR2H PSAT1 MRPS27 PRIM1 SHMT2 PSMC4 NUDT2 VRK2 CKS1B SLC3A2 IFT56 SERPINE1 COL5A3 FBLIM1 SEC61G CASP3 RPL12 NUP43 SLC38A1 DNAJC2 POP1 GOT1 MLH1 PSMC6 ASNS SLC43A1 CDC7 GTF2F2 SLC2A3 POLA1 PSMD14 ACTN1 LMNA FLNC TUBB2B ITGB3 BHLHE41 NDUFA12 RPA3 CLSPN PGAM1 ITGAV BMP2 ARF4 THOC1 PTGS2 CDC45 RIPK3 IFT88 KNTC1 POLR3D POLD2 SLC2A1 SNRPD1 EEF1E1 TLL1 TPI1 MTHFD1 LAMC2 CRLF1 GSTO1 TUBB6 MCM3

Column: 41598_2024_59155_MOESM6_ESM.xlsx-Sheet1-Unnamed_7
Genes (77): IFT74 CDC45 MMP3 BRCA2 EIF2S1 PSMD14 CASP3 PGAM1 NUP42 ASNS GEMIN6 RPL12 RPP30 SPDL1 DCTPP1 FBLIM1 THOC1 MCM5 SHMT2 CRLF1 PGK1 METTL1 RPA3 CDC7 POLR2H EEF1E1 POLE PSMC4 POLA1 SDC4 FEN1 NR1D1 APEX1 NOP2 MRPS25 SLC20A1 PFDN4 SLC2A3 ITGA2 PRIM1 MNAT1 MYC CYCS MCM3 SLC43A1 LMNA RFC4 VIM PLAUR SLC2A1 ENO1 THG1L LOXL2 PSMC6 ITGA2B POLR3G MRPS27 GTF2F2 NUP205 DYNC2I1 GOT1 TYMS POLR3K ITGB3 EGLN3 ATIC HYOU1 CXCL1 NUP43 ACTN1 SPHK1 GTF2F1 SLC1A4 ITGAV GSTO1 SRC ATP1B3

Column: 41598_2024_59155_MOESM6_ESM.xlsx-Sheet1-Unnamed_8
Genes (75): VRK2 POLR2H RPA3 PSMD14 POLA1 CDC7 IFT88 PSMC4 HIF1A ITGAV ITGA2B MTHFD2 KNTC1 MCM5 SRC DTL PDE1A RPS2 CENPQ RPL12 AARS1 TXNRD1 NHP2 PPBP NUP42 MRPS25 ATP1B3 IFT57 NUP43 HMGN1 PSMC6 PGK1 NME1 CDC45 MNAT1 CKS1B TYMS CCL2 SLC1A4 ITGB3 SLC2A1 ALDH18A1 PYCR3 XRCC5 RFC4 ADAM8 NUP37 SLC16A3 PRIM1 GTF2F1 HSPA5 LOXL3 LAMC2 SPDL1 SERPINE1 POLD2 ENO1 SLC2A3 RPP30 GTF2F2 SLC41A2 KGD4 MYC PLEC CDKN2B ADAT2 HYOU1 SEC61B MCM2 SLC3A2 GXYLT2 MLH1 LMNA TNC GOT1

Column: 41598_2024_59155_MOESM6_ESM.xlsx-Sheet1-Unnamed_9
Genes (67): GTF2F2 POLE NUP42 PRKAR2B PGAM1 NAT10 GTF2F1 KDELR3 ACTN1 PSMC6 ASNS MNAT1 CCNE2 LOXL4 SLC1A5 POLR3K FLNC LOXL3 PRIM1 ITGB3BP SLC3A2 CKS1B RPL12 SLC43A1 TYMS UNG POLR2H ALDH1L2 CYCS KGD4 CDC45 PTGS2 PDGFA RPS2 LAMC2 MCM3 RAD18 GAPDH MCM2 HMGA1 NUP37 WDR12 SEC61B LMNA HSPA5 NUP43 RFC4 RPA3 PYGL PSMC4 CENPQ POLD2 MRPS22 NOP2 ITGA2B TNC AK4 ASPA MYBL2 MCM5 DOCK8 SERPINE1 CASP3 SLC2A3 XRCC5 ITGAV CXCL2

Column: 41598_2024_59155_MOESM6_ESM.xlsx-Sheet1-Unnamed_10
Genes (64): SERPINE1 TXNRD1 LSM7 HMGN1 POLA1 MAD2L1 PF4 MRPS10 ALDH1L2 CDC7 WDR46 RPL12 MIF PIK3CD CKS1B GTF2F1 SLC25A13 PSMC6 CSF2RB DYNC2I1 EEF1E1 TLL1 ITGB3BP COL6A3 MCM3 NAT10 PRIM1 RPS2 RPA3 PDGFA COPS4 NUP37 POLD2 LPIN3 ENO1 NUP43 ITGAV LIF HMGA1 MNAT1 PSMC4 MRPS22 GTF2F2 DHFR PTGS2 CCN2 LAMC2 THBS1 SPDL1 HYOU1 SLC1A5 CLSPN CDC25B PVR SLC2A1 LMNA KDELR3 UPP1 POLE KNTC1 PLEK UNG PUS7 ITGA2B

Column: 41598_2024_59155_MOESM6_ESM.xlsx-Sheet1-Unnamed_11
Genes (59): CYCS LMNA TXNRD1 LAMC2 AP1S1 PDGFA TIMP1 PSMC4 CENPQ GTF2F2 SNRPD1 COPS6 CSF2RB POLD2 PLEK WDR46 GAPDH DHFR MRPL54 NHP2 PLEC SLC2A3 WDR12 ITGAV SEC61B SELE CKS1B ALDH1L2 GCSH SLC1A4 MRPS10 NUP43 CDC45 ASNS HMGA1 GTSE1 NUP37 MAD2L1 ETV4 GTF2F1 RPA3 PSTK FLNC THBS1 LOXL4 MCM2 POLA1 POLE ITGA2B CDC7 TYMS MCM5 NUP42 LOXL2 CDC25B RCL1 HAUS7 NGF CD14

Column: 41598_2024_59155_MOESM6_ESM.xlsx-Sheet1-Unnamed_12
Genes (51): NHP2 HMGN1 SLC2A3 RPA3 LAMC2 NUP43 FBL ENPP1 TLL1 ENO1 THBS1 KNTC1 SRM MCM3 APBB1IP ADAMTS9 CDC45 SPRED3 PRKAR2B PLEK NR1D1 PFAS SNRNP27 GTF2F2 SELP WDR46 DCAF13 SLC25A13 SHB SPDL1 ITGB3BP VIM POLD2 MTHFD1 HSPA13 BBS7 PSMC6 POLA1 DHFR HMGA1 POLE PDGFA KDELR3 MCM5 CLSPN PVR PIK3CD NUDT2 NUP37 TRMT61A PPBP

Column: 41598_2024_59155_MOESM6_ESM.xlsx-Sheet1-Unnamed_13
Genes (46): LOXL2 EIF2S1 MAD2L1 POLE DCTPP1 IFT57 PSMC6 PIK3CD MTHFD1 APEX1 MRPL54 CD14 SNRPA1 PLEC NUP42 CDC45 NDC1 HIF1A CHAC2 TSR1 HAUS7 THG1L NUP37 MTHFD1L BID SPRED3 MCM5 CASP3 GCSH PYGL APBB1IP CENPQ MCM2 PROCR PDGFA CLSPN PGF MCM3 POLR2H GTF2F1 PSMC4 CSF2RB SLC3A2 RCL1 NUP43 THBS1

Column: 41598_2024_59155_MOESM6_ESM.xlsx-Sheet1-Unnamed_14
Genes (44): NUP43 CLSPN PSMC4 SELP RPS2 SLC1A5 FBL POLE NUP37 MAPK11 MTHFD2 RFC4 MTHFD1L PLA2G4A SLC7A5 TLR4 VIM MNAT1 PSMC6 SPDL1 IL17RA GTF2F2 IL6 MCM5 CCNE2 BBS5 CENPQ MRPL52 GTSE1 ADA ITGB3BP HSPA13 POLD2 PIK3CD MYC GXYLT2 ADAT2 APBB1IP RPA3 PLEC AIMP2 SPRED3 SLC16A3 LOXL2

Column: 41598_2024_59155_MOESM6_ESM.xlsx-Sheet1-Unnamed_15
Genes (37): MAD2L1 POLE PSMC4 NUP42 CCNE2 GTSE1 GALE ITGAV NME1 CSF2RB IFT74 ITGB3BP NUP37 SPRED3 ADAMTS4 NAPRT DNAJC2 MCM2 RUNX1 NHP2 LMNA AP1S1 BID POLR2H PSMC6 POLD2 RPA3 VRK2 TIMP1 MTHFD2 NDC1 DCAF13 ACOT7 APBB1IP CLSPN MAPK11 PLEC

Column: 41598_2024_59155_MOESM6_ESM.xlsx-Sheet1-Unnamed_16
Genes (29): NUP42 MCM2 MAPK11 SLC7A5 ENPP1 TSR1 PF4 ACOT11 CDC25B SPRED3 NUP37 PSMC4 PKM TLR4 CENPQ NUP43 PPBP PSMC6 EFEMP2 MYC POLR2H MAPKAPK3 MCM3 POLD2 SLC3A2 MPHOSPH6 DUSP5 NAPRT SLC16A3

Column: 41598_2024_59155_MOESM6_ESM.xlsx-Sheet1-Unnamed_17
Genes (30): IL6 MAPKAPK3 RPS2 PSMC6 PF4 MCM5 MYC SNRNP35 PSMC4 DCTD RPA3 PGK1 PLEC MCM3 MNAT1 PSAT1 RBP1 POLR2H MAD2L1 SLCO2A1 ITGB3BP PRDX5 IFT88 AP1S1 CCNE2 KNTC1 THBS1 CASP3 IL33 MMACHC

Column: 41598_2024_59155_MOESM6_ESM.xlsx-Sheet1-Unnamed_18
Genes (27): NUP42 IL6 RARS1 NUP43 HBEGF ENPP1 ITGAV MAPK6 SLC19A2 VCAM1 RPA3 MAPKAPK3 PSMC4 DCAF13 CHST1 MCM5 PSMC6 NUP37 MRPL50 NHP2 POLE PIK3R5 LPIN3 MCM3 SLC39A6 MYBL2 CH25H

Column: 41598_2024_59155_MOESM6_ESM.xlsx-Sheet1-Unnamed_19
Genes (23): MPHOSPH6 APBB1IP MTHFD1 ALDH18A1 MMACHC NUP43 TIMP1 PRKAR2B POLD2 MCM3 CD320 MCM2 TNFRSF12A MNAT1 PSMC4 MCM5 ITGAV DTL HBEGF MAD2L1 POLE CCNE2 RPS2

Column: 41598_2024_59155_MOESM6_ESM.xlsx-Sheet1-Unnamed_20
Genes (22): MAPKAPK3 SELP POLR2H DYNC2I1 RPS2 LIF NUP42 MYBL2 CLCF1 MNAT1 ITGAV ADAMTS9 MCM3 MTHFD2 MCM5 PLAU SPDL1 SLC19A2 NUP37 RAD18 MCM2 HBEGF

Column: 41598_2024_59155_MOESM6_ESM.xlsx-Sheet1-Unnamed_21
Genes (19): C1QBP HMGN1 GTSE1 POLE SLC16A3 RBP1 EEF1E1 NUP42 PDPN GAPDH CASP3 COL27A1 MCM5 HAUS7 RPA3 ITGB3BP IL17RA CD320 HBEGF

Column: 41598_2024_59155_MOESM6_ESM.xlsx-Sheet1-Unnamed_22
Genes (14): POLE LGMN NUP37 PRODH CYCS TIMP1 APBB1IP GALK1 MCM2 CRLF1 VCAM1 PDPN ABCG1 MNAT1

Column: 41598_2024_59155_MOESM6_ESM.xlsx-Sheet1-Unnamed_23
Genes (13): NUP43 IL6 PRIM2 SLC25A13 ASPA ITGAV HBEGF ITGA3 PLK4 PF4 BBS7 NUP205 POLE

Column: 41598_2024_59155_MOESM6_ESM.xlsx-Sheet1-Unnamed_24
Genes (12): MCM2 NUP42 ACTN1 NDC1 NUP37 B4GALT5 NNMT PSTK PSMC6 NUP205 IFT57 TIMP1

Column: 41598_2024_59155_MOESM6_ESM.xlsx-Sheet1-Unnamed_25
Genes (8): PSMC4 NUP37 PSMD14 CENPT SLC16A3 ITGA2 SDC4 BBS5

Column: 41598_2024_59155_MOESM6_ESM.xlsx-Sheet1-Unnamed_26
Genes (6): SH2B2 PSMD14 PRIM1 GINS2 MMP3 CLCF1

Column: 41598_2024_59155_MOESM6_ESM.xlsx-Sheet1-Unnamed_27
Genes (6): ANGPT2 SHMT2 BMP4 IRF8 TYMS CDKN2B

Column: 41598_2024_59155_MOESM6_ESM.xlsx-Sheet1-Unnamed_28
Genes (6): ANXA2 NUP42 AK4 MMP14 RFC4 PSMC3IP

Column: 41598_2024_59155_MOESM6_ESM.xlsx-Sheet1-Unnamed_29
Genes (6): CRLF1 CDC45 CDC7 COL3A1 HSPA5 PIK3R5

Column: 41598_2024_59155_MOESM6_ESM.xlsx-Sheet1-Unnamed_30
Genes (6): PGS1 BMP2 VRK2 PTPN2 ITGA3 PRKAR2B

Column: 41598_2024_59155_MOESM6_ESM.xlsx-Sheet1-Unnamed_31
Genes (6): PRKAR2B COL5A3 CDC25B ITGA2 HBEGF HAUS7

Column: 41598_2024_59155_MOESM6_ESM.xlsx-Sheet1-Unnamed_32
Genes (6): NUP37 ESD ACTN1 COL6A3 LMNA DHFR

Column: 41598_2024_59155_MOESM6_ESM.xlsx-Sheet1-Unnamed_33
Genes (5): PLAUR POLA1 PGK1 ADAM8 POLD2

Column: 41598_2024_59155_MOESM6_ESM.xlsx-Sheet1-Unnamed_34
Genes (5): NUP43 PRODH TLL1 PSMC6 PLA2G4A

Column: 41598_2024_59155_MOESM6_ESM.xlsx-Sheet1-Unnamed_35
Genes (5): CCNE2 CLSPN SLC19A2 ATP1B3 PLEC

Column: 41598_2024_59155_MOESM8_ESM.xlsx-Sheet1-Unnamed_4
Genes (12): AQP7 CXCL9 ABLIM3 MYBPC3 ROBO2 NEURL1B PYCARD KCNB1 ADORA2A HAS3 NPAS2 CAMK2B

Column: 41598_2024_59155_MOESM8_ESM.xlsx-Sheet1-Unnamed_5
Genes (14): MYL4 AKAP5 TXNIP NUP210 TTYH3 AQP1 HES1 BMAL1 MYO10 ACTN2 HRH2 CAMK2A CAMK2B ADORA2A

Column: 41598_2024_59155_MOESM8_ESM.xlsx-Sheet1-Unnamed_6
Genes (10): PLXND1 ATP1A2 CNR2 KCNB1 ACTN2 NUP210 CAMK2A AKAP5 PDE4C TNFRSF21

Column: 41598_2024_59155_MOESM8_ESM.xlsx-Sheet1-Unnamed_7
Genes (10): CAMK2A MYL2 HRH2 KCNJ15 TNFRSF21 FXYD6 SLCO2B1 PDE7B TNNI3 ABLIM3

Column: 41598_2024_59155_MOESM8_ESM.xlsx-Sheet1-Unnamed_8
Genes (10): KCNJ15 ABAT MYO10 CAMK2A ATP1B2 ATP1A2 FXYD6 TBXA2R AKAP5 TNNI3

Column: 41598_2024_59155_MOESM8_ESM.xlsx-Sheet1-Unnamed_9
Genes (9): GPER1 ATP1B2 AQP7 MYH6 ABAT ACTN2 TNNI3 AKAP5 NCALD

Column: 41598_2024_59155_MOESM8_ESM.xlsx-Sheet1-Unnamed_10
Genes (8): AKAP5 FXYD6 CAMK2A TTN ATP1B2 TRDN APLNR NCALD

Column: 41598_2024_59155_MOESM8_ESM.xlsx-Sheet1-Unnamed_11
Genes (7): SSTR4 TTN TAS1R3 KDR NCALD KCNK3 ATP1A2

Column: 41598_2024_59155_MOESM8_ESM.xlsx-Sheet1-Unnamed_12
Genes (6): KCNK3 SSTR4 MYL4 ATP1B2 DUSP7 TRDN

Column: 41598_2024_59155_MOESM10_ESM.xlsx-Sheet1-Unnamed_4
Genes (80): C3 CENPT SLC22A4 LMNA FZD2 PSAT1 SYK DHH SOCS3 GLB1 PTGR1 ITIH4 LUM SDC4 CCNA2 GSTO1 CDA ZBP1 APBB1IP GGT5 PROCR PRNP RET MAGED1 SLIT2 PLK1 CASP3 CHPF COL18A1 BMP1 ARHGAP11A ANXA2 LAMA2 CCNB2 DPYSL3 ITGB3 SLC31A1 ABCA1 FBLIM1 CADM3 RTKN HIF1A CENPE F8 C4B SPON2 TOP2A VCAN LGI4 IGFBP5 NCAPG2 PRC1 TGIF1 MTHFD1L RRM2 MFAP5 DOCK8 PFKFB3 DCTD UBE2C DUSP5 ITGB4 EVC2 CDC20 MET FN1 COL1A1 SPINT2 PTGIS ADAMTSL1 SLC7A5 DBP ECM1 HAS2 CD63 CDC45 ITGA3 PTPRS SLC12A2 TGFB3

Column: 41598_2024_59155_MOESM10_ESM.xlsx-Sheet1-Unnamed_5
Genes (99): ACTN1 PTGS2 TK1 CDC45 SLC38A1 STING1 DAPK1 ADAMTS4 MMP14 LAMC2 GLB1 SLC41A2 COL15A1 RTKN IRS1 CDK1 SERPINE2 COL4A2 BGN COL16A1 BMP4 RND1 PLK1 CENPF KIRREL1 SDC4 GPT2 LUM LTC4S DUSP5 PKN3 TGIF2 RACGAP1 ELN KIF18B COL3A1 ITGA5 SLC12A2 DAGLA CRMP1 DLG4 DHH MTHFD2 CCNB2 ITGB3 HMMR RRM2 MST1R MTHFD1L CDH2 CCNE2 CCNA2 KIF23 CDA E2F1 C3 VWF BMP1 SLC7A5 CHPF SPARC IL6 MYC SDC2 GALNT16 SYK F8 GAS1 XRCC5 INCENP SLC7A7 TYMS OGN PDPN CD63 ITGAV ITGA2 LMNA NCAPG ITGB4 UBE2C DOCK7 CDKN2B C4B DUSP2 LAMA2 SERPINE1 IGFBP4 LOX SLC31A1 ITIH4 EGFR UST NCAPG2 ROR1 SLC2A1 PTGIS ROBO1 VIM

Column: 41598_2024_59155_MOESM10_ESM.xlsx-Sheet1-Unnamed_6
Genes (92): CCNE2 MFAP4 NAALAD2 ANK2 DCN STING1 PRKCA SLC40A1 SLC41A2 LCP2 PKN3 CTSK FLNA SMAD3 CLSPN KIF20A GPC3 GLB1 SLC38A1 VWF CHPF MAGED1 BHLHE40 IL6 MTHFD2 SDC4 SLC7A7 PLEC CABLES1 LIF PLXNA3 CFB LGI2 COL4A1 ITGA5 CLDN15 CASP3 LUM SERPINE1 RACGAP1 PRELP CYP1B1 IRS1 MMP2 FBLIM1 PLK1 CDCA8 ITGB3 TGIF2 PTPRS CHST1 PTGR1 COL16A1 LYVE1 UBE2C ABCG1 RRM2 SPON2 ECM1 BGN TNXB NT5E GSTO1 ROR2 COL1A2 CDON RBP1 ALDH1L2 ITGB4 TLL1 ADAMTS12 PAK4 MMP14 DSE FN1 OGN GAS1 CDK1 CDC25B SDC2 SERPINE2 DUSP2 VCAM1 CFH BUB1B LOXL3 UPP1 NCAPG CIT SPARC ITGA3 E2F1

Column: 41598_2024_59155_MOESM10_ESM.xlsx-Sheet1-Unnamed_7
Genes (76): SLC2A13 ACTN1 VWF E2F1 SLC39A6 BHLHE41 COL14A1 BGN CRLF1 NCAPD2 COL27A1 CD14 ITGB3 PDGFA ARRB1 LPIN3 LOXL4 SERPING1 FLNC ALDH18A1 ITGB4 SYK FMOD SLC20A1 SLC16A3 PLAUR GSTO1 COL6A2 SMAD3 COL16A1 MYBL2 CDCA8 CCNE2 DCN FBXO5 LAMB1 GPC6 PRELP SLC7A7 BUB1B GPC3 CFB KIFC1 CSF2RB PLK1 SDC2 LOXL3 CTSH SLC43A1 FN1 KIF23 RRM2 SERPINE2 THBS2 MMP2 NCAPG EGFR VIM LAMA2 TK1 ITGA3 IGF1 CCNA2 E2F7 NEK2 CHST1 SPARC SKIL ADAMTS15 PLA2G4A COL4A2 CDK1 SELE BMP2 BIRC5 MCM10

Column: 41598_2024_59155_MOESM10_ESM.xlsx-Sheet1-Unnamed_8
Genes (70): ITGA2 PRKCA DAGLA CDON FASN TYMS MYC SLC1A4 VWF ITGB3 ARRB1 ADAMTS2 SLC2A1 CSF2RB SLC31A1 SLC39A8 KIF11 CDCA8 PRCP CCNB2 FBXO5 ACTN1 NR1D1 SERPINB8 FMOD LPAR1 TIMP2 BUB1B THBS1 PRELP SLC39A6 NCAPH DCN CDC25B BRCA1 PCOLCE SELP HS3ST1 GPC3 TGFB3 KIF23 OGN COL14A1 IGFBP6 PDGFA LUM LAMC1 LOXL4 ITGB4 IQGAP3 CKS1B SLC20A1 MMP2 CDK1 FBLIM1 CENPA GPC6 FN1 LMNB1 PTGR1 UPP1 TK1 SERPING1 AURKB DSE COL4A1 IRS1 BGN COL6A1 VAV2

Column: 41598_2024_59155_MOESM10_ESM.xlsx-Sheet1-Unnamed_9
Genes (59): IQGAP3 ADAMTSL2 LAMC2 SHB GXYLT2 ITGB3 PTGS2 BUB1B PRCP HIF1A UST LMNB1 KIF20A KIF22 COL12A1 TGFB3 SLC2A13 CDK1 CKS1B TIMP1 B4GALT6 SLC43A1 SPHK1 TYMS COL4A5 DNM1 SERPINE1 IRS1 NCAPH SDC2 ACTN1 DOCK8 SLC1A5 GPC3 LPIN3 CTSK FBLN1 ARRB1 KIF11 PLEC PROCR LDLR UPP1 FMOD MYBL2 SLC2A1 CSF2RB AURKB TPX2 ITGB4 ADAMTSL1 PRELP PIK3R5 PDGFA FGFR1 CENPA GPC6 CRMP1 TLL1

Column: 41598_2024_59155_MOESM10_ESM.xlsx-Sheet1-Unnamed_10
Genes (60): SLC40A1 ARRB1 AURKB PLOD2 TYMS LOXL1 ACTN1 SKIL B4GALT6 LOXL3 NEK2 LAMB1 KDELR3 TNC ELN ADAMTS8 LMNB1 KIF11 FN1 CSF2RB KIF22 CCNA2 MFAP2 CHST2 DCN SHB THBS2 EGFR LTC4S GXYLT2 CDC20 KIF20A ALDH1L2 GPC6 ITGA2 MMP2 HTRA1 CDH2 LTBP2 PDE3B PMEPA1 CDH11 CENPF ENPP1 SLC38A2 SLC7A5 SLC1A4 E2F1 ADAMTS12 ITGB3 CENPE LGMN BGN SERPINE1 CENPA NCAPH SLC41A2 COL6A3 PCSK6 ADAMTS4

Column: 41598_2024_59155_MOESM10_ESM.xlsx-Sheet1-Unnamed_11
Genes (60): PRKAR2B KIF20A DCN COL12A1 CDC20 SLC1A5 PRKCA FGD1 B4GALT5 LAMC2 CENPE LOXL4 ADAMTS15 ITGB3 SLC39A8 KIF18B ITGAV CCNB2 FLNA CDC45 FBXO5 ADA GPC6 KIF22 GFRA1 ITGA2 AURKB DOCK7 SLC43A1 ADCY7 MTHFD1L HMMR TNC RND1 GRB14 PCOLCE FN1 AOX1 ADAMTS12 CLDN15 VAV2 PCSK6 FBLN1 SLC7A2 CHST2 KDELR3 MCM10 EGFR MYC SKIL PRELP LTBP3 LMNB1 PDGFA GPC3 SPRED3 KIF11 THBS2 LOXL2 CSF2RB

Column: 41598_2024_59155_MOESM10_ESM.xlsx-Sheet1-Unnamed_12
Genes (54): THBS2 SLC16A3 FBXO5 CENPF DCN IFI30 LOXL1 CDH11 SIRPA RACGAP1 ROBO1 PCDH7 CENPE CCNE2 DUSP5 LAMC2 LAMB1 LAMC1 COL27A1 DSE PRKCA SERPINE1 PDGFA MTHFD2 PDE3B MYC NUF2 ITGAV COL1A1 SOCS3 SLC38A2 FMOD LYVE1 HTR2A GFRA1 AURKB KIF20B CSF2RB ADCY7 LTBP2 DLG4 GXYLT2 CDC20 CDK1 SPRED3 PTGS2 KIF22 MMP19 SLC2A1 FN1 B4GALT5 ADAMTS8 THBS1 ADAMTS2

Column: 41598_2024_59155_MOESM10_ESM.xlsx-Sheet1-Unnamed_13
Genes (51): GPC3 FBLN5 FLNA SPRED3 DIAPH3 SLC7A2 FLNC CSF2RB SEC24D CENPF KIF20B PLOD2 ADAMTS2 TNC FGD1 CDC20 DCN NEK2 NID1 SLC40A1 GFRA1 ALDH1L2 PTK2B LAMC1 HS3ST1 PRKCA COL12A1 PRKAR2B SIRPA NTS SCN7A MYC B3GNT9 LAMC2 SERPINE1 SHB TYMS PCOLCE ITGAV ARRB1 RUNX1 NUF2 CENPE THBS1 CCNB2 PRNP FASN GPC6 E2F1 CASP3 EGFR

Column: 41598_2024_59155_MOESM10_ESM.xlsx-Sheet1-Unnamed_14
Genes (46): NID2 CENPE ESPL1 HS3ST1 INCENP FN1 PTK2B ARRB1 NID1 PLEC TNC KIFC1 EGFR ARHGAP44 NEK2 ICAM1 ITGA5 FLNA POLE CLU THBS4 RBP1 KNTC1 DNM1 LOXL1 PRKCA B3GNT8 DCN SLC1A4 GFRA1 SLC19A2 LOXL2 CDH2 LTBP3 HAS2 DUSP2 BGN KIF11 CENPF CSF2RB ADAMTS6 ITGAV COL3A1 CDK1 NUF2 COL1A1

Column: 41598_2024_59155_MOESM10_ESM.xlsx-Sheet1-Unnamed_15
Genes (45): LGMN SLC16A3 MAFF DCN COMP RACGAP1 PTK2B PDGFA SPRED3 VWF ADAMTS7 COL1A2 ITGA5 LAMB1 FBLN5 CLU ARRB1 THBS3 THBS1 MAP3K8 GPC6 CKS1B MFAP5 COL3A1 DPYSL3 ESPL1 INCENP SPDL1 NUF2 GPC3 VCAN ROBO1 KNTC1 DUSP5 CENPF LOXL2 MYBL2 LOXL3 EGFR ADAMTSL2 LMNA LRP4 SLC1A5 E2F1 CSF2RB

Column: 41598_2024_59155_MOESM10_ESM.xlsx-Sheet1-Unnamed_16
Genes (43): ENPP1 ISLR BUB1 ADCY7 EGFR ITGAV FLNC KNTC1 ADAMTS8 DUSP2 LAMB1 BIRC5 INCENP APBB1IP KIF20A ARRB1 PRKAR2B SPDL1 SCN1B ADAMTS2 MYBL2 GLB1 NUF2 DUSP5 LUM BMP4 PRKCA FN1 COL1A2 IGF1 LAMC1 CDK1 COL4A2 CYSLTR1 PIK3R5 BMP1 ETV4 RND1 PHLDA1 ADAMTS4 SLC7A2 SPRED3 LOXL4

Column: 41598_2024_59155_MOESM10_ESM.xlsx-Sheet1-Unnamed_17
Genes (42): BGN NUF2 B4GALT6 BIRC5 PLEC THBS1 MFAP4 CLU CASP3 PRKAR2B ISLR FGFRL1 KIF20B AOX1 SPRED3 LAMC1 ADCY7 CENPT CHN1 BMP1 EGFR COL4A1 IL33 P2RY6 SCN1B GFRA1 KNTC1 MMP14 IGF1 SERPINH1 APBB1IP COL4A2 SPDL1 PLOD2 FGFR1 GTSE1 GRB14 UST RUNX1 VWF FBXO5 VAV2

Column: 41598_2024_59155_MOESM10_ESM.xlsx-Sheet1-Unnamed_18
Genes (41): PLK1 COL27A1 GTSE1 IL6 SIRPA FBXO5 KNTC1 THBS1 DUSP2 ITGAV COL5A1 SPDL1 LYVE1 DUSP5 LMNA DCN LAMC2 SLC7A5 ADAMTS6 CDK1 CLU SPHK1 GPC6 ITGA11 MAPKAPK3 SOCS3 GNG2 EGFR FLNA BMP2 SPRED3 BMP1 OGN CDON APBB1IP ECT2 POLE SH2B2 COL4A2 DPYSL3 RASA3

Column: 41598_2024_59155_MOESM10_ESM.xlsx-Sheet1-Unnamed_19
Genes (35): GTSE1 SPDL1 SELP DSE BDKRB2 FN1 KNTC1 LAMC1 THBS1 ITGAV DUSP2 DDR2 COL4A2 APBB1IP PDPN DLG4 RASA3 VWF SPRED3 PHLDA1 VAV2 ASPN COL4A1 PCOLCE ADAMTS7 CIT CTSK SCN7A LDLR LOX BIRC5 SLC7A7 DCN BUB1 DUSP5

Column: 41598_2024_59155_MOESM10_ESM.xlsx-Sheet1-Unnamed_20
Genes (37): COL1A1 RASA4 KNTC1 BUB1 SELP DUSP2 APBB1IP FLNA SPRED3 SLCO2A1 MFAP2 RASA3 CENPQ GPC3 DUSP5 SYK POLE IL6 ITGA5 SLC19A2 HS3ST1 CENPT B4GALT5 CASP3 DLG4 COMP PRKCA ISLR SPDL1 COL6A2 TIMP1 COL5A1 VWF LOXL1 ITGAV PHLDA1 CENPE

Column: 41598_2024_59155_MOESM10_ESM.xlsx-Sheet1-Unnamed_21
Genes (36): VCAN FBN1 ICAM1 SLC16A3 DUSP2 DLG4 SPC24 NCAPD2 CENPF COL5A3 FN1 FGFR1 ECT2 PRKCA TIMP1 GFRA1 ITGAV COL4A1 CENPQ F8 SPRED3 UBE2C VWF POLE RASA4 LGMN CHST1 FLRT2 CAPN5 SPDL1 COL3A1 ISLR FBXO5 RASA3 SLIT3 SLC39A6

Column: 41598_2024_59155_MOESM10_ESM.xlsx-Sheet1-Unnamed_22
Genes (36): FN1 SERPING1 EIF4EBP1 F8 SLIT2 PLK1 LOXL2 LEPR DLG4 ANXA2 GALE ITGA5 PRKCA ITGA2 ITGAV PGF VAV2 DIAPH3 COL6A1 LIF APOD CDK1 HAS2 ANXA1 RASA4 COL6A2 SYK FGFR1 RASA3 SPC24 TIMP2 COL1A2 BUB1 KIF23 PTK2B SPDL1

Column: 41598_2024_59155_MOESM10_ESM.xlsx-Sheet1-Unnamed_23
Genes (30): INCENP KIF23 BMP1 COL5A2 MMP19 EIF4EBP1 FGFR1 GFRA1 SCN1B FMOD VWF MMP2 SLC39A8 BUB1 SERPING1 FBN1 COMP LCP2 PRKAR2B CENPQ RASA4 PRKCA CDC25B GLB1 CENPT FLNA VAV2 B4GALT6 COL5A3 APBB1IP

Column: 41598_2024_59155_MOESM10_ESM.xlsx-Sheet1-Unnamed_24
Genes (29): DLG4 MYC TLL1 ANK2 CCNA2 IL17RA SYK FLNA TIMP1 COL6A1 SLC29A1 SPC24 FMOD KIF23 PLK1 CDC25B APBB1IP TGFB3 UST MAPKAPK3 GFRA1 PLXNA3 CENPQ SERPINH1 ADAMTS4 FGFR1 COL4A2 COL6A2 FN1

Column: 41598_2024_59155_MOESM10_ESM.xlsx-Sheet1-Unnamed_25
Genes (27): CENPE CCNA2 PRC1 RASA4 GPC6 COL5A2 ESPL1 COL4A5 SPC24 ITGA3 ARHGAP24 SLC16A3 ACTN1 COL4A2 MAPKAPK3 PAK4 APBB1IP CDK1 TIMP1 COL6A1 LOX RASA3 OGN ADAMTS2 DNM1 GFRA1 PRKCA

Column: 41598_2024_59155_MOESM10_ESM.xlsx-Sheet1-Unnamed_26
Genes (24): ALDH1A1 IL6 DNM1 LCP2 CHST2 FGFR1 BIRC5 VAV2 COL5A1 PCDH7 CENPF CTSK GFRA1 COL4A5 DLG4 SLC38A2 ITGA2 ESPL1 DUSP5 CCNE2 MAPK6 RASA3 ADAMTS8 COL6A3

Column: 41598_2024_59155_MOESM10_ESM.xlsx-Sheet1-Unnamed_27
Genes (20): RASA3 COL4A1 COL6A3 FN1 CHST1 DLG4 CENPQ ESPL1 VAV2 RASA4 INCENP ACTN1 CIT APBB1IP TLL1 B4GALT5 FGFR1 PRNP CCNE2 CASP3

Column: 41598_2024_59155_MOESM10_ESM.xlsx-Sheet1-Unnamed_28
Genes (17): CAPN5 BCR APBB1IP SPC24 PLAUR RASA4 TLL1 COL6A2 FMOD RASA3 PLA2G4A MAPKAPK3 DLG4 BIRC5 INCENP FGFR1 DUSP2

Column: 41598_2024_59155_MOESM10_ESM.xlsx-Sheet1-Unnamed_29
Genes (16): CDK1 COL5A3 KIF20A COL4A2 PLA2G4A B4GALT6 RASA3 RASA4 PLEC BIRC5 PRKCA VWF TIMP2 FGFR1 CENPE DLG4

Column: 41598_2024_59155_MOESM10_ESM.xlsx-Sheet1-Unnamed_30
Genes (15): ITGAV COL6A2 ITGA2 RASA3 CRLF1 COL6A1 PRKCA CHST2 CENPF IGF1 DLG4 BIRC5 NCAPG RASA4 KIF20A

Column: 41598_2024_59155_MOESM10_ESM.xlsx-Sheet1-Unnamed_31
Genes (14): FGFR1 NCAPG NCAPD2 RASA4 COL6A1 CDCA8 COL5A2 MMP2 VAV2 COL4A1 KIF23 B4GALT5 TIMP1 DIAPH3

Column: 41598_2024_59155_MOESM10_ESM.xlsx-Sheet1-Unnamed_32
Genes (11): INCENP RASA4 FN1 COL4A5 FGFR1 ADAMTS8 CDCA8 KIF22 HMMR KIF20A APBB1IP

Column: 41598_2024_59155_MOESM10_ESM.xlsx-Sheet1-Unnamed_33
Genes (10): COL6A3 HMMR CENPQ ANK2 SELP TYMS COL6A2 DLG4 COL27A1 SERPINB8

Column: 41598_2024_59155_MOESM10_ESM.xlsx-Sheet1-Unnamed_34
Genes (11): TYMS VAV2 GFRA1 F8 ITGA3 CENPA TLL1 COL6A1 PRC1 FGFR1 SPC24

Column: 41598_2024_59155_MOESM10_ESM.xlsx-Sheet1-Unnamed_35
Genes (10): SERPING1 APBB1IP RARA LAMB1 PLEC BIRC5 NCAPH ACTN1 LPIN3 CENPA

Column: 41598_2024_59155_MOESM10_ESM.xlsx-Sheet1-Unnamed_36
Genes (8): LCP2 DNM1 RHOU AURKB NCAPH MMP2 HOXB3 SLC7A5

Column: 41598_2024_59155_MOESM10_ESM.xlsx-Sheet1-Unnamed_37
Genes (7): CENPQ AURKB ITGA2 CCNB2 VAV2 PROCR COL4A5

Column: 41598_2024_59155_MOESM10_ESM.xlsx-Sheet1-Unnamed_38
Genes (7): APBB1IP SPC24 F8 BGN COL6A3 CDC45 CCNB2

Column: 41598_2024_59155_MOESM10_ESM.xlsx-Sheet1-Unnamed_39
Genes (6): PRKCA PRKAR2B CDC45 SLC7A7 ITGA5 COL4A2

Column: 41598_2024_59155_MOESM10_ESM.xlsx-Sheet1-Unnamed_40
Genes (6): PRKAR2B PCOLCE LMNA MET KIFC1 RASA3

Column: 41598_2024_59155_MOESM10_ESM.xlsx-Sheet1-Unnamed_41
Genes (6): COL4A1 LMNA DCN SERPING1 E2F1 SDC2

Column: 41598_2024_59155_MOESM10_ESM.xlsx-Sheet1-Unnamed_42
Genes (6): DLG4 BUB1 ASPN E2F1 LCP2 PDGFA

Column: 41598_2024_59155_MOESM10_ESM.xlsx-Sheet1-Unnamed_43
Genes (6): RASA4 CLSPN MMP14 CRMP1 CENPT ITGA5

Column: 41598_2024_59155_MOESM10_ESM.xlsx-Sheet1-Unnamed_44
Genes (6): CDKN2B VCAN CSF2RB BUB1 KIF20A COL6A2

Column: 41598_2024_59155_MOESM10_ESM.xlsx-Sheet1-Unnamed_45
Genes (6): CENPT RRM2 COL4A2 KIF20B EGFR COL6A1

Column: 41598_2024_59155_MOESM10_ESM.xlsx-Sheet1-Unnamed_46
Genes (6): ITIH4 CDKN2B COL4A5 SCN7A UBE2C LOX

Column: 41598_2024_59155_MOESM10_ESM.xlsx-Sheet1-Unnamed_47
Genes (6): COL4A1 COL6A3 SLIT3 PLK1 RRM2 CD63

Column: 41598_2024_59155_MOESM10_ESM.xlsx-Sheet1-Unnamed_48
Genes (6): SLIT2 PDGFA ITGA5 CENPE COL6A2 UBE2C

Column: 41598_2024_59155_MOESM10_ESM.xlsx-Sheet1-Unnamed_49
Genes (6): MET COL6A1 PRCP PAK4 PLK1 TPX2

Column: 41598_2024_59155_MOESM10_ESM.xlsx-Sheet1-Unnamed_50
Genes (6): MMP19 CENPF CENPE FGFR1 PLXNA3 CSF2RB

Column: 41598_2024_59155_MOESM10_ESM.xlsx-Sheet1-Unnamed_51
Genes (5): TPX2 COL4A5 THBS1 CDK1 PRNP

Column: 41598_2024_59155_MOESM10_ESM.xlsx-Sheet1-Unnamed_52
Genes (5): NCAPD2 EGR2 COL6A3 PIK3R5 CENPF

Column: 41598_2024_59155_MOESM10_ESM.xlsx-Sheet1-Unnamed_53
Genes (5): GNG2 SMAD3 ITGA5 CENPQ CDK1

Column: 41598_2024_59155_MOESM10_ESM.xlsx-Sheet1-Unnamed_54
Genes (5): SPC24 RACGAP1 LGI4 NCAPD2 DDR2

Column: 41598_2024_59155_MOESM10_ESM.xlsx-Sheet1-Unnamed_55
Genes (5): CENPQ PLEC LGI2 LPIN3 PRKAR2B

Column: 41598_2024_59155_MOESM12_ESM.xlsx-Sheet1-Unnamed_4
Genes (15): OBSCN HAS3 TGFB2 ST8SIA2 KDR CYP2U1 CAMK2B CD36 ABCB6 DPM1 AQP7 GSTM1 MYL4 CD274 CHEK2

Column: 41598_2024_59155_MOESM12_ESM.xlsx-Sheet1-Unnamed_5
Genes (15): AQP1 CYP4B1 PLN ST8SIA4 GSTT2 RNF8 MYL2 VEGFC ST8SIA2 CYP2U1 ABCB4 CD247 CAMK2B AKAP5 RASGRF2

Column: 41598_2024_59155_MOESM12_ESM.xlsx-Sheet1-Unnamed_6
Genes (14): ABCB9 CD36 AKAP5 H2BC21 ARAP2 ALOX12 CUTC SLC1A1 GSTT2 TNNI3 MYL3 GSTT1 ST8SIA4 PLN

Column: 41598_2024_59155_MOESM12_ESM.xlsx-Sheet1-Unnamed_7
Genes (10): TRDN GSTT1 NCALD AKAP5 CHAC1 ARHGAP18 TTN TNNI3 MYL2 KCNK3

Column: 41598_2024_59155_MOESM12_ESM.xlsx-Sheet1-Unnamed_8
Genes (5): NCALD TRDN MYL3 MYH6 FMO2

Column: 41598_2024_59155_MOESM14_ESM.xlsx-Sheet1-Unnamed_4
Genes (26): POLR2H CTSK CXCL10 ITIH4 ITGA2 LUM ALDH1A2 C4B DBP PRKAR2B SFRP1 SERPINE2 COMP LOXL3 MYC COL15A1 SELP LIF IL6 VCAN CFH PDPN MFAP5 CH25H APBB1IP PTGIS

Column: 41598_2024_59155_MOESM14_ESM.xlsx-Sheet1-Unnamed_5
Genes (32): LAMC2 COL3A1 SFRP2 FLRT2 LOXL1 CFH LUM CXCL1 ADCY7 LGMN ITIH4 FGF1 TNC MMP3 PIK3CD SERPINE1 CTSK POLR2K LIF MFAP4 CFB SELP CRLF1 MTHFD2 GXYLT2 ALDH1A1 PTGS2 VCAN SERPINE2 PTGIS FMOD VCAM1

Column: 41598_2024_59155_MOESM14_ESM.xlsx-Sheet1-Unnamed_6
Genes (26): HS6ST2 LOXL3 BHLHE40 SKIL CCR7 ITIH4 ALDH1A1 CFB PLOD2 POLR2K MMP3 THBS1 FBLN1 GSTO1 LAMC2 CSF2RB GXYLT2 TNFAIP3 ADCY7 ITGA2 TIMP1 LUM FMOD CRLF1 SERPINE1 PRKAR2B

Column: 41598_2024_59155_MOESM14_ESM.xlsx-Sheet1-Unnamed_7
Genes (15): GXYLT2 FMOD CXCL2 FBLN1 LAMC2 THBS1 SERPINE1 BHLHE41 ITGA2 LTBP2 ENPP1 PIK3CD CSF2RB LOXL3 PLEK

Column: 41598_2024_59155_MOESM14_ESM.xlsx-Sheet1-Unnamed_8
Genes (13): LYVE1 LTBP2 LAMC2 FMOD TIMP1 PDPN TNC SERPINE1 FGF1 NR1D1 CSF2RB AOX1 PLEK

Column: 41598_2024_59155_MOESM14_ESM.xlsx-Sheet1-Unnamed_9
Genes (13): PTGS2 LOXL1 HS6ST2 POLR2H HIF1A TNC PIK3CD MMP3 PLOD2 THBS1 ADCY7 PLEK LYVE1

Column: 41598_2024_59155_MOESM14_ESM.xlsx-Sheet1-Unnamed_10
Genes (9): CSF2RB LGMN FGF1 PIK3CD C4B LOXL1 FMOD LOXL3 HS6ST2

Column: 41598_2024_59155_MOESM14_ESM.xlsx-Sheet1-Unnamed_11
Genes (5): CSF2RB TNC APBB1IP ADCY7 SELE

Column: 41598_2024_59155_MOESM14_ESM.xlsx-Sheet1-Unnamed_12
Genes (5): PRKAR2B POLR2K TIMP1 PLOD2 THBS1

Column: 41598_2024_59155_MOESM16_ESM.xlsx-Sheet1-Unnamed_4
Genes (20): IFITM1 LTBP4 PNPLA7 ALDH2 CNR2 ARSI BMAL1 KIFC2 TNFSF13 HAS3 ADRA2C FOXO4 CD247 ALKBH2 CRY1 IGF2 TYMP MYL4 AQP1 PLCG2

Column: 41598_2024_59155_MOESM16_ESM.xlsx-Sheet1-Unnamed_5
Genes (8): GPER1 FBLN2 CD247 BMAL1 KIF26A SUMF2 MYH6 IRF6
